Paper: PMC8449801
Source: Rummagene, which extracts columns of genes from supplementary tables. Genes are given as human symbols even where the study used another organism, and not in the table's order.

Column: CPT-110-1038-s001.xlsx-Int_0001_vs_E_0_01_vs_A_p0_01-Unnamed_43
Caption: next investigated these 887 SNPs for their associations with anastrozole (Figure 1b , Figure **S2**)  Table S2  Click here for additional data file
Genes (26): NAALADL2 TNFRSF21 SASH1 SPTBN4 NLRP1 C6 GALNT2 TRABD2A TSPEAR SYNE1 FARSA GALNT18 NT5C3A THRB MAPK8IP2 RBM11 ZBTB5 SPECC1 SLC35F3 KCNH1 GRIK1 FBXO5 SRGAP3 EPDR1 RBMS1 ASTN2

Column: CPT-110-1038-s001.xlsx-Int_0001_vs_E_0_01_vs_A_p0_01-Unnamed_44
Caption: next investigated these 887 SNPs for their associations with anastrozole (Figure 1b , Figure **S2**)  Table S2  Click here for additional data file
Genes (39): CFAP77 AVL9 TPD52L1 ASTN2 XYLB GRIK1 FBXO5 CCDC148 CCDC190 SFRP4 RBM11 MAPK8IP2 SLC35F3 RBMS1 MGAT5 KRTAP10-12 SPTBN4 TNFRSF21 TSPEAR GALNT18 PGM1 PLA2R1 SASH1 GALNT2 SRGAP3 CARTPT LY75-CD302 ZBTB5 RNF185 NAALADL2 THRB FARSA TRABD2A SPECC1 C6 NLRP1 KCNH1 EPDR1 SYNE1
